Paper: PMC5137163 (part 1 of 4)
Gene lists read by software from the paper's tables and supplementary files (Rummagene). Names were converted to human gene symbols, whatever the organism studied; row order is not kept.

Column: srep37637-s6.xls-A2sA3s-GeneSymbol
Caption: Supplementary Dataset 1
Genes (1072): AACS, ABCA10, ABCB7, ABCG1, ABCG4, ABHD11, ABHD12B, ABHD18, ABHD4, ACADS, ACAP1, ACBD7, ACHE, ACOXL, ACSM3, ADAMTS4, ADCY1, ADCY5, ADCYAP1, ADGRE2, ADNP2, AFAP1L1, AGFG2, AHSP, AIF1, AJAP1, AKIRIN1, AKR1A1, ALDOC, ALG6, ALK, ALPG, ALX4, AMER2, AMIGO1, AMIGO3, AMTN, ANKLE1, ANKRD10, ANKRD27, ANO8, ANXA11, AOX1, AP2A2, AP4S1, APBB3, APOA4, APOBEC3B, APOD, APOL2, ARFIP2, ARHGAP22, ARHGAP42, ARHGEF15, ARHGEF7, ARMCX4, ARMH1, ARPC4-TTLL3, ARRDC4, ASCL1, ASCL2, ASH2L, ASIC4, ASMT, ASPG, ASPN, ATG5, ATN1, ATOSA, ATP11A, ATP1A3, ATP1B3, ATP5F1B, ATP5MC1, ATP8B3, ATPSCKMT, AUNIP, AURKB, AURKC, AVPI1, B3GALT2, B3GAT1, B4GALNT4, B9D2, BAIAP2L1, BBS9, BCAN, BCHE, BDH1, BEST2, BET1L, BEX2, BEX5, BHMT, BIK, BIRC5, BKGD, BLTP3B, BLVRA, BMAL2, BRICD5, BRINP1, BRINP3, BRSK2, BST2, BTBD17, BTF3, BTN3A2, C11orf86, C19orf33, C1QL4, C1QTNF1, C1QTNF7, C1orf115, C1orf159, C1orf52, C2orf72, C3, C4orf51, C8orf88, CABYR, CACNA1B, CAPG, CAPN11, CARS2, CBLN2, CBS, CBX6, CBX7, CCDC163, CCDC169-SOHLH2, CCDC30, CCDC69, CCK, CCL26, CCNA1, CCNE1, CCZ1B, CD109, CD164L2, CD19, CD4, CD40, CD52, CD79B, CD82, CD8B, CDC16, CDC23, CDC25A, CDC25C, CDC37L1, CDC50B, CDH20, CDH24, CDH9, CDHR1, CDK5R2, CDX4, CENPH, CENPU, CEP164, CES1, CFAP119, CFAP44, CFAP91, CFAP96, CFH, CFHR3, CGAS, CGNL1, CGREF1, CHAMP1, CHCHD2, CHCHD7, CHD5, CHRM1, CHRNA9, CHST8, CISD1, CISD3, CKS1B, CLCA1, CLCNKA, CLDN10, CLDN19, CLDN4, CLEC3A, CLIC4, CLIP3, CNGA1, CNGA3, CNGB1, CNMD, CNPY1, CNTN1, CNTN5, CNTNAP3B, COCH, COG4, COL9A1, COMMD7, COQ3, CORO2A, CPNE1, CRACR2A, CRADD, CRLF3, CROT, CRYAB, CRYGD, CRYM, CRYZ, CSAD, CSPG5, CST6, CSTB, CTSV, CUL4A, CXCL5, CYCS, CYP26B1, CYP2F1, CYP4F22, DAZ1, DAZ2, DBT, DCAF4, DCC, DCLK2, DCT, DCUN1D2, DEAF1, DENND2C, DEPP1, DEPTOR, DGKE, DGLUCY, DHRS2, DHTKD1, DHX57, DHX58, DIAPH2, DIO2, DIS3L, DKK2, DLEU7, DLGAP2, DLGAP5, DMPK, DNAH14, DNAH3, DNAH6, DNAJA4, DNAJB4, DNAJC15, DNAJC19, DNASE2, DOCK2, DOCK5, DOK5, DPP10, DPP4, DPP6, DPPA5, DPT, DPY30, DRAM1, DRAM2, DRC11, DSCC1, DTNB, DUSP8, E2F8, EBF1, EBF3, EBPL, ECEL1, ECHDC2, ECHDC3, ECI2, ECSCR, EDEM2, EEF1A2, EFCAB13, EFCC1, EFHC1, EGFL7, EGLN1, EGR1, EIF2AK4, EIF3C, EIF3CL, EIF4E1B, ELL3, EMB, EN1, EN2, ENKD1, ENPP1, EPHA10, EPHA4, EPHA5, EPHA7, EPOP, EPOR, EPYC, ERAP2, ERVH48-1, ERVW-1, ESCO1, ESPNL, ESYT3, EVPL, EVX2, EXOC3L2, EYA4, F11, F2RL1, FAAH2, FABP3, FABP6, FADS6, FAHD2B, FAM124B, FAM13B, FAM149A, FAM156B, FAM162B, FAM181A, FAM181B, FAM20C, FAM3B, FAM47E-STBD1, FAM50B, FANCA, FAR2, FASTKD1, FBXL14, FCSK, FDXR, FEM1B, FERMT1, FEZF2, FGD6, FHOD3, FJX1, FKBP11, FKBP5, FLAD1, FLVCR2, FOS, FPGT-TNNI3K, FRMD1, FST, FSTL4, FUCA2, FUT1, FUT8, FZD10, FZD2, GABRA2, GABRG2, GABRP, GALK1, GALNT6, GAS2, GAS6, GATD1, GATD3, GBP1, GBX2, GCAT, GCG, GCH1, GCHFR, GDF10, GFY, GINS1, GIPC2, GIPC3, GJB7, GJC3, GK, GLB1L2, GLI4, GLMN, GNA15, GNL3, GNPTAB, GOLGA6D, GOLGA6L10, GOLGA8B, GPAT2, GPC3, GPLD1, GPR137B, GPR162, GPR173, GPR63, GPR78, GPSM3, GRIA2, GRID2, GRTP1, GSKIP, GSTM1, GSTM5, GSTO2, GSTT2, GSTT2B, GSTZ1, H2AC6, H2BC12, H2BC5, HAPLN3, HAUS4, HAUS6, HCK, HCN1, HECTD2, HENMT1, HERC6, HES3, HLA-A, HLA-B, HLA-DOA, HLA-DPA1, HLA-DRB1, HLA-E, HLTF, HMBS, HMCN2, HMGN4, HMGN5, HOXA2, HOXC12, HOXC13, HOXD13, HPS3, HRC, HS6ST2, HSD17B12, HSD3B7, HSPB2, HSPB8, HTR1D, HTR3A, HYAL1, ICA1, ICAM3, ICOS, IDH1, IDUA, IFI30, IFI44, IFI44L, IFITM10, IFITM2, IFT172, IL13RA2, IL20RA, IL27RA, IL2RB, IL34, ILDR2, IMPA1, ING1, INPP5E, INSM1, IQGAP1, IRF6, IRF7, IRS2, ISLR2, ISOC2, ITGA3, ITLN2, ITPR2, ITPRIPL1, JAKMIP1, JMJD7-PLA2G4B, JUN, KCNC1, KCNH6, KCNH7, KCNJ12, KCNJ2, KCNK17, KCNQ1, KCNQ4, KCNS3, KERA, KIAA0040, KIAA1755, KIF24, KIRREL3, KIT, KLC3, KLHL1, KLHL34, KLHL6, KLK10, KLK13, KLK6, KLK8, KRABD2, KRT19, KRTAP5-11, KRTCAP3, LACTB, LAMC3, LAMP1, LARP1B, LCK, LCN15, LDHD, LGALS12, LGI1, LGI2, LHX2, LHX9, LIAT1, LIME1, LIX1, LMLN, LMO3, LMX1A, LONRF2, LRP2, LRRC2, LRRC4B, LRRC61, LRRC8E, LRRK1, LRRTM2, LTN1, LXN, LY75, LYPD3, LYPLA1, M1AP, MAB21L1, MAB21L2, MAGEA4, MAGED4, MAMDC4, MAN2C1, MAOA, MAP4K1, MAP7D3, MAPK13, MAT1A, MBP, MCF2L, MCF2L2, MCOLN2, ME3, MEI4, MEIOB, MGARP, MGAT4C, MICB, MICOS10-NBL1, MKRN3, MLEC, MMRN1, MMRN2, MOB2, MPV17L, MROH8, MRPL2, MRPL34, MRPS28, MSH5, MSI1, MTARC1, MTARC2, MTG1, MTHFS, MTIF2, MUC4, MYB, MYBPC2, MYH7, MYLK, MYO16, MYO1E, MYO1F, MYO6, MYO7A, MYOM1, MYOZ1, NAAA, NAALADL1, NAGS, NANOGP8, NARS2, NAXD, NCAM2, NCCRP1, NCF1, NDST2, NDUFA3, NDUFA7, NDUFAB1, NDUFS5, NDUFV2, NDUFV3, NECAB1, NELL1, NEUROD1, NEUROD4, NEUROG2, NFATC4, NFKB2, NGB, NHLH1, NIP7, NIPAL1, NIPAL4, NKX3-1, NLRP2, NLRP7, NMI, NOCT, NOS3, NOTCH1, NPAS3, NPIPA7, NPIPA8, NPIPB6, NPTX1, NPTXR, NRCAM, NRN1L, NSA2, NSG2, NSUN7, NT5DC1, NT5M, NTRK2, NUP35, NUP37, NUTM1, NUTM2A, NUTM2E, OCEL1, OCIAD2, ODAD1, OLFML1, OLIG2, OR3A2, OSR1, OVOL2, OXNAD1, P2RX5, P3H2, PACSIN1, PADI2, PADI3, PAGR1, PAH, PAK1, PAK6, PALMD, PAQR9, PARN, PARP12, PARP14, PAX2, PAX3, PAX5, PAX8, PCDH15, PCDHA11, PCDHB16, PCDHGA10, PCDHGB5, PCID2, PCK2, PCNT, PDCD1, PDCD10, PDE1A, PDE2A, PDE6G, PDHB, PDHX, PDLIM1, PDLIM3, PDPR, PECR, PENK, PEX6, PEX7, PF4, PFDN4, PGAM2, PHB2, PHETA2, PHOX2B, PHRF1, PHYHIPL, PI4K2B, PIDD1, PIGQ, PIK3CB, PIK3R2, PIN4, PINLYP, PIP4K2A, PIR, PITRM1, PIWIL2, PKIB, PKLR, PKP1, PLA2G4C, PLAAT1, PLAAT4, PLAAT5, PLCB2, PLCD3, PLEKHF1, PLEKHF2, PLK5, PLP2, PLPP2, PMAIP1, PNMT, POFUT3, POLR3H, POLR3K, POMC, PON1, POPDC3, POU3F2, POU3F3, POU3F4, POU4F1, PPA1, PPIL3, PPP1R14A, PPP1R14C, PPP1R1A, PPP2R2C, PRB3, PRDM5, PRKCA, PRKCH, PRKG2, PRPH, PRPH2, PRPS1, PRPS2, PRR15L, PRR5L, PRTG, PRUNE2, PRXL2B, PSMA2, PSMB10, PSMB9, PSMG4, PSTPIP1, PTPN6, PTTG1, PWP2, QNG1, QRICH2, RAB15, RAB17, RAB20, RAB37, RAB3B, RAB42, RAB9A, RABGGTB, RALGPS1, RAP1GAP2, RASA3, RASAL1, RASAL3, RASGEF1A, RASGRF1, RASGRP4, RASSF3, RBM5, RBP7, RBPJL, RCAN3, RCHY1, RCN3, RDH12, REEP5, REEP6, RELB, RFWD3, RFX3, RFX4, RGN, RGS14, RGS17, RHBDL1, RHOF, RHOU, RHOV, RIGI, RILP, RIMS1, RINL, RIPK4, RMI2, RNF138, RNF39, RPE65, RPF2, RPL36AL, RPL41, RPS6KA1, RPSA2, RRM1, RRP8, RSPO2, RTBDN, RTN4IP1, RUMY3, S100A14, S100A16, S1PR5, SAMD10, SAT1, SCG2, SCG5, SCGB3A2, SCN3A, SCNN1D, SCNN1G, SCRT1, SCRT2, SCUBE1, SDC4, SDK2, SEC14L4, SEC14L6, SEC31B, SEMA3G, SEMA5B, SERPINB1, SERPINB9, SETD9, SEZ6L, SFXN2, SGCD, SGK3, SGMS1, SH2B3, SH3GL2, SHISA6, SHPK, SIGMAR1, SIK1, SIRT3, SIX1, SKIDA1, SLC13A4, SLC17A6, SLC18A3, SLC18B1, SLC19A3, SLC25A19, SLC25A4, SLC33A2, SLC35A1, SLC36A1, SLC39A4, SLC5A5, SLC66A3, SLC9D1, SLCO1A2, SLITRK1, SLITRK3, SLITRK5, SLX1A, SMCO4, SMG9, SMIM24, SMN2, SMPD2, SMPDL3B, SMTNL2, SMUG1, SOHLH2, SORD, SOST, SOSTDC1, SOX15, SPIRE2, SPP1, SPRED3, SPSB3, SRY, SSB, ST18, ST6GALNAC5, STAB1, STAR, STAT5A, STON2, SULT1A4, SYCE1L, SYN3, SYT12, TAFA4, TAGLN3, TARS1, TATDN1, TATDN3, TBC1D31, TBC1D3B, TBC1D3D, TBC1D3L, TCERG1L, TCF24, TCF25, TCL1A, TCL1B, TDRD1, TDRD12, TEF, TEK, TEX13B, TFAP2B, TFB1M, TFCP2L1, TFDP1, TFR2, TGFBR3L, TH, THEM4, THEMIS2, TIMM10B, TIMM8A, TINCR, TLX3, TM4SF18, TM9SF1, TMA16, TMC8, TMEM14B, TMEM151A, TMEM170A, TMEM215, TMEM254, TMEM255B, TMEM266, TMEM37, TMEM51, TMEM52, TMEM63C, TMEM64, TMEM80, TMSB4Y, TNFRSF11A, TNFRSF1B, TNNC2, TNNI3, TOLLIP, TP73, TPBG, TPMT, TRAPPC4, TRAPPC6A, TRDN, TRIM14, TRIM21, TRIM39-RPP21, TRIM4, TRIM47, TRIM58, TRIM66, TRIM67, TRIM9, TRMT2B, TRNP1, TSHZ3, TSLIG1, TSLP, TSPAN2, TSSC4, TTC13, TTC22, TTC39A, TTLL7, TTR, TUBB8, TUBGCP3, TUBGCP5, TULP1, TULP2, TUNAR, TXNRD2, TYMP, TYRP1, TYW1B, TYW5, UAP1L1, UBE2S, UBXN11, UCHL3, ULK4, UNC13D, UPF3A, UPK3B, USP43, USP45, USP8, VARS2, VAV1, VAX1, VMO1, VWDE, WDR31, WFDC2, WNT1, WNT10A, WNT3A, WNT7B, WWP1, XAF1, YPEL1, ZCCHC17, ZFHX4, ZFP42, ZIC1, ZIC4, ZNF100, ZNF107, ZNF138, ZNF155, ZNF214, ZNF257, ZNF266, ZNF267, ZNF273, ZNF276, ZNF32, ZNF324B, ZNF429, ZNF454, ZNF493, ZNF503, ZNF525, ZNF565, ZNF57, ZNF600, ZNF605, ZNF607, ZNF658, ZNF680, ZNF695, ZNF714, ZNF718, ZNF736, ZNF761, ZNF813, ZNF844, ZNF845, ZNF878, ZNF880, ZYG11A

Column: srep37637-s6.xls-A2sF3s-GeneSymbol
Caption: Supplementary Dataset 1
Genes (327): AADACL3, ABCG2, ABHD14A-ACY1, ABR, ACHE, ACYP2, ADAMTS13, ADAMTS5, ADCY3, ADCY9, ADCYAP1, ADM5, AGBL4, AHI1, AIRE, AK3, ALAD, ALG1L2, ALOX15, AMTN, ANO5, APOA4, APOBEC3G, APOL6, ARHGEF6, ARK2C, ARL17A, ARSL, ART4, AS3MT, ASMT, ATG9B, ATP8B3, ATRIP, AXIN2, B3GALT2, BASP1, BBOX1, BMP2, BNIP3, BTN3A2, C4orf51, C8orf82, CACFD1, CACNA1E, CAPRIN2, CBLN2, CBS, CCKAR, CCL3L3, CCZ1B, CD177, CD1D, CD247, CD300E, CD34, CDH19, CDRT4, CER1, CES1, CFAP96, CGAS, CLC, CNMD, CNOT6L, COL8A1, COL9A1, CRABP2, CRB2, CRHBP, CRLF1, CRYBB2, CST1, CST2, CYP26A1, CYP51A1, DAPP1, DDIT4, DECR2, DEPP1, DEPTOR, DIS3L, DLK1, DNAH3, DNMT3L, DPPA3, DPT, DTWD2, EBF3, EGFLAM, EID3, EMID1, ENO3, ENTPD3, EOMES, ERAP2, ESAM, ETHE1, EVI5L, EVX2, EYA4, F11, F8A1, F8A3, FAM156B, FAM229B, FAM24B, FAM3A, FAM86B1, FDFT1, FGF17, FGF4, FGF9, FKTN, FOXA2, FOXF1, FOXI2, FOXQ1, FSHR, GATA2, GATA4, GCNT4, GNG10, GOLGA6L10, GPAA1, GPR75-ASB3, GUCY1B1, H2AC19, HAND1, HAS2, HHEX, HLA-DQB1, HLA-DRB1, HOXC12, HOXC13, HPDL, HPGD, HSD3B7, HSPB8, HTR1D, HTR2A, ICOSLG, IFI44, IFI44L, IFT122, IFT46, IFT52, IGF1, IHH, IL12RB2, IL17RC, ITIH3, KCNH5, KCNQ3, KDR, KLHL6, KRTAP5-11, LCN15, LGALS12, LGI2, LHX1, LHX9, LIPA, LRRC3B, LY75, MAGEB17, MAP3K6, MAPK8IP2, MGARP, MIXL1, MMRN2, MNX1, MOV10, MPHOSPH8, MRAP2, MSMP, MTCP1, MYADML2, MYCT1, MYLK, MYO3B, MYO6, NALCN, NBPF3, NCAM2, NDRG4, NEMP2, NIPSNAP2, NKAIN3, NLRP7, NMI, NNAT, NODAL, NOMO3, NOVA1, NPBWR1, NPIPA8, NPIPB15, NPTX1, NRCAM, NRG2, NTS, NUDT2, NUTM2A, NYAP1, OR2A42, OR3A2, OR8S1, P3H2, PAX8, PCDHA6, PCDHA7, PCDHB8, PCDHGA3, PCYOX1L, PDE1B, PDE1C, PDK1, PIR, PIWIL2, PKIB, PKP1, PLAAT5, PLIN2, PLN, PLVAP, PNMA3, POLR2J3, POLR3H, POMZP3, POU3F4, PWP2, RASAL3, RDH13, RGN, RGS1, RGS13, RIPK4, RNF166, RNF212, RTL10, SACS, SCRG1, SELENOP, SERF1B, SERPINB5, SERPINB7, SERPINB9, SFRP4, SHISA2, SHISAL1, SIK1, SIRT3, SIX1, SLC12A1, SLC1A3, SLC25A18, SLC30A8, SLC35A1, SLC35F1, SLC36A1, SLC39A2, SLC3A1, SLC5A9, SMN2, SNX32, SOHLH2, SOX17, SOX7, SP5, SPDL1, SRP54, SRY, SSTR2, ST8SIA5, STAC, STON1-GTF2A1L, STRA6, SULT1A4, SUSD2, TACR1, TAFA5, TBC1D3, TBC1D3C, TBC1D3E, TBC1D3L, TBX20, TBXT, TCF7, TDRD1, TEK, TFAP2C, TFPI, TLR5, TMEM231, TMEM8B, TOGARAM2, TRABD2B, TRDN, TRHDE, TRIM61, TRIM72, TSGA10IP, TSLP, TSPEAR, TUBB3, TXNRD3, TYMP, UCP2, USP4, UTF1, VENTX, VRK2, VSTM2A, VWF, ZACN, ZAP70, ZMIZ2, ZNF155, ZNF32, ZNF429, ZNF562, ZNF630, ZNF718, ZNF736, ZNF808, ZYG11A

Column: srep37637-s6.xls-A3sF3s-GeneSymbol
Caption: Supplementary Dataset 1
Genes (379): AARSD1, ABHD14A-ACY1, ACHE, ACOT9, ACSL3, ADCY3, ADCY9, ADGRA1, ADPRM, AFAP1L1, AJAP1, AMACR, AMER2, ANAPC10, ANKRD10, AP2A2, ARHGEF7, ARL1, ARL17A, ARPC1B, ARSL, ASCL2, ATOH1, ATP11A, AVEN, AXIN2, B4GALNT4, BBLN, BCHE, BET1, BIK, BLVRA, BMAL2, BOP1, BRSK2, BTBD17, C17orf107, C1QL4, CA2, CABYR, CARS2, CBARP, CBLN2, CBLN4, CCDC30, CD109, CD177, CD320, CD82, CDC16, CDC23, CDC6, CDH10, CGA, CHAMP1, CHL1, CHPT1, CLCA1, CLIC4, CNIH1, CNPY1, CNTN6, CORO2A, CPNE1, CPT1C, CPXM2, CRCP, CREG1, CRTAP, CRYBB2, CSPG5, CTSH, CUL4A, CYP26C1, DAZ1, DAZ2, DECR2, DEFA6, DHDDS, DHRS2, DHX57, DIMT1, DISP2, DKK4, DNAJC25, DNASE1L1, DNHD1, DNMT3L, DOCK5, DPP10, DPP6, DUSP14, DUSP8, EFCAB12, EFCC1, EFHD2, EHD4, EIF3J, EIF5AL1, EMB, EN1, EN2, ENOSF1, EOMES, EPOP, EPYC, ETFA, EXOC3L1, F8A3, FAM135B, FAM181A, FAM187A, FAM3A, FANCA, FAT2, FGF4, FHIP1B, FOXA2, FOXN3, FPGT-TNNI3K, FRG1, FUOM, FUT8, GABRA2, GABRE, GAD2, GATA2, GBX2, GCNT4, GDE1, GDF15, GDF3, GFOD1, GFPT1, GLB1, GMDS, GNG10, GOLGA6L10, GPD1L, GPR50, GRIN2B, GSTM1, GSTM5, H2AC19, H2AC6, HAND1, HEATR5A, HIBCH, HIRIP3, HSD17B7, HSPG2, HYOU1, ICOS, IER3IP1, IFITM2, IL13RA2, IL17RC, IL27RA, INTS14, IRX1, IRX2, ISG15, ITPR2, KANK3, KCNAB1, KCNC1, KCNH8, KCNQ3, KIAA1671, KLHL21, LAMP1, LAMP5, LAPTM4A, LGALS12, LGALS3, LGI1, LRP2, LRRC37A, LRRC3B, LRRC58, LTN1, LYRM9, MAFK, MANSC1, MCF2L, MNAT1, MNX1, MOV10, MPHOSPH8, MSI1, MTARC2, MYCT1, MYLK, MYO1D, NAGLU, NANS, NAPRT, NAXD, NBPF3, NDST4, NEMP2, NETO1, NEUROD4, NINJ1, NLRP2, NNAT, NODAL, NPBWR1, NPC1, NPIPB6, NPIPB9, NRCAM, NT5DC3, NTN1, OAS3, OCIAD2, OLIG2, ONECUT1, ORMDL1, OXCT1, PAX2, PAX5, PAX8, PCDHA10, PCDHA11, PCDHA7, PCDHGA10, PCDHGA3, PCID2, PCYOX1L, PDE1B, PDIA3, PDK1, PDXDC1, PDXK, PEAK1, PGM2L1, PHETA2, PHLDA1, PHOX2B, PHRF1, PI4K2B, PKNOX1, PLA2G3, PLD5, PLEKHF2, POLR1F, POLR2J2, POLR2J3, POTEI, POU2AF1, PRKCA, PRTG, PYCR1, QNG1, QSOX1, RAC2, RASA4B, RASSF10, RASSF5, REEP5, REXO2, RFX4, RHOU, RNF212, ROBO3, RPL36A-HNRNPH2, RPL41, RPRM, RRAS, RRP8, RTL10, SAT1, SCARB1, SCUBE1, SDK2, SERF1B, SERP1, SERPINB5, SETD9, SEZ6L, SH2B3, SH3BGRL2, SHLD2, SIAH2, SIK1, SLC30A8, SLITRK1, SLITRK3, SLITRK4, SLX1B, SMC2, SMN2, SNAP23, SOX1, SP5, SPATA16, SPDYE6, SPON1, SPP1, SRP54, STAC, STK26, STN1, STRA6, SUSD5, SYN2, TACR1, TAFA5, TAPBP, TBC1D3, TBC1D3C, TBC1D3E, TBC1D3L, TBXT, TCERG1L, TDG, TEK, TF, TFDP1, TFPI, TH, TIMM10B, TINAGL1, TMED7-TICAM2, TMEM229A, TMEM35B, TMEM51, TMEM80, TMEM97, TNFRSF12A, TNFSF12, TRHDE, TRIB3, TRIM47, TRIM61, TRIM66, TRPM2, TSHZ3, TTBK1, TTR, TUBGCP3, TUBGCP5, TWF2, TXNRD2, TXNRD3, TYW1B, UBA3, UBE3C, UCP2, UPF3A, UPK3BL1, USP43, VAMP3, VAX1, VCL, VEGFD, VKORC1L1, VMO1, VPS13A, WNT1, WNT3A, WNT7B, WWC2, XYLT2, ZDBF2, ZDHHC13, ZMYM5, ZNF117, ZNF266, ZNF300, ZNF562, ZNF600, ZNF630, ZNF658, ZNF662, ZNF714, ZNF726, ZNF808

Column: srep37637-s6.xls-A3sH3s-GeneSymbol
Caption: Supplementary Dataset 1
Genes (1238): A1CF, ABCA3, ABCA4, ABCC4, ABCC6, ABHD14A-ACY1, ABHD14B, ABHD17C, ABHD8, ABI3, ABO, ACAN, ACCS, ACE2, ACOT7, ACP3, ACTC1, ACTL6B, ACVRL1, ADAM22, ADAMTS18, ADCY4, ADCY5, ADCYAP1R1, ADD3, ADGRB1, ADGRE2, ADGRF4, ADGRG2, ADGRL4, ADGRV1, ADORA1, ADRB3, AFAP1L1, AFAP1L2, AGL, AGO1, AGT, AHNAK2, AIM2, AJAP1, AJM1, AK5, AKAP4, AKR1D1, ALDH1A2, ALDH2, ALKBH4, ALOX5, ALPK2, ALPK3, ALX1, AMHR2, AMIGO1, AMIGO2, AMIGO3, AMN, AMPD3, ANGPT2, ANGPTL6, ANK1, ANKRD13B, ANO2, ANO4, ANO5, ANOS1, ANPEP, ANXA4, ANXA8L1, AP2A2, AP3B2, APLF, APLN, APOA1, APOA2, APOA4, AREG, ARFIP2, ARHGAP42, ARHGDIB, ARHGEF10L, ARHGEF15, ARHGEF3, ARHGEF7, ARHGEF9, ARID3A, ARMC9, ARRDC3, ARSI, ART4, ART5, ARTN, ARVCF, ASPG, ASPM, ASPNAT, ASRGL1, ASTN1, ATCAY, ATF3, ATOH1, ATP11A, ATP1A2, ATP1A3, ATP2B1, ATP6V0D2, ATP6V0E2, AUTS2, B2M, B3GAT1, B4GALNT4, B4GALT1, BAMBI, BARHL1, BBS9, BCHE, BCKDHA, BCL3, BCR, BIK, BIN1, BIRC3, BMP2, BMPER, BNC1, BRINP1, BRINP3, BRME1, BRSK1, BRSK2, BSCL2, BTBD17, BTK, BTN3A2, BTN3A3, C1QL4, C1QTNF6, C2CD4C, C2orf72, CACNA1B, CACNB1, CACNB4, CACNG7, CADM2, CADPS, CALN1, CAND2, CARMIL3, CARS1, CARS2, CASP8, CASTOR1, CAVIN2, CBARP, CBLN2, CCDC141, CCDC152, CCDC160, CCDC181, CCDC68, CCDC88C, CCN4, CCNA1, CD200, CD248, CD300E, CD34, CD93, CDC16, CDC23, CDC42EP3, CDH10, CDH12, CDH13, CDH5, CDKN1A, CDKN2A, CDKN2B, CDX2, CDX4, CELF3, CELF5, CELSR1, CELSR2, CEP131, CEP72, CES1, CFAP300, CFAP91, CGA, CGAS, CHAMP1, CHCHD2, CHCHD6, CHGA, CHL1, CHODL, CHPF, CHRM2, CHRNA4, CHRNB2, CHRNB4, CHST6, CHST8, CIMAP3, CIMIP2B, CISD3, CITED4, CKB, CKM, CLCNKA, CLDN4, CLDN5, CLEC14A, CLIP3, CMKLR1, CNGA3, CNN1, CNPY1, CNTN4, CNTN6, CNTNAP3B, COL15A1, COL18A1, COL3A1, COL4A1, COL4A2, COL5A1, COL6A1, COL7A1, COL9A1, COLEC10, COLEC11, COLGALT1, CORO7-PAM16, CPA1, CPLX2, CPNE5, CPPED1, CPS1, CPT1C, CREB3L1, CREG1, CRISPLD2, CRLS1, CRYAB, CRYBB2, CSF1, CSF2RB, CSF3R, CSGALNACT1, CSPG5, CSRNP1, CST2, CTAGE15, CTDSP1, CTSE, CTSL, CTSZ, CUBN, CUL4A, CYB5A, CYB5D1, CYFIP2, CYGB, CYP1A1, CYP27A1, CYP27C1, CYSLTR2, CYYR1, DACT1, DACT2, DALRD3, DAZ1, DAZ2, DCBLD1, DCLK1, DCUN1D2, DDIT3, DDR1, DEAF1, DEPP1, DES, DHFR, DHRS2, DHRS9, DHTKD1, DHX57, DIO3, DIPK2B, DIRAS1, DISP2, DLK1, DLK2, DLL4, DNAAF19, DNAAF3, DNAH9, DNAJC15, DNAJC25-GNG10, DNAJC3, DNASE1L3, DNMT3L, DOCK3, DOK4, DOK5, DPF1, DPP10, DPP7, DPPA2, DRAM1, DRAXIN, DSC2, DSC3, DSP, DTX1, DUSP10, DUSP8, DYNLT3, DYNLT5, E2F1, ECE1, ECEL1, ECHDC3, ECRG4, ECSCR, EDA2R, EEF1A2, EEIG2, EFCAB12, EFEMP1, EFNA1, EFNA3, EHD3, EID3, EIF3CL, EIF4E3, ELAVL3, ELF1, ELMOD2, ELOVL3, EMCN, EML3, EML5, EN1, ENDOD1, ENTPD3, EPAS1, EPB41L2, EPHB6, EPYC, ERP27, ERRFI1, ERVH48-1, ESAM, ESRRG, ETS1, ETS2, ETV2, ETV4, EXOC3L1, EXOC3L2, EXT1, F10, F2, F2RL3, F3, F5, F7, FAAH2, FAH, FAM111A, FAM124B, FAM131B, FAM151A, FAM163A, FAM20C, FAM221A, FAM86B2, FAM89A, FANCA, FAR2, FAXC, FBLL1, FBXL16, FDX1, FERMT3, FES, FEZ1, FGA, FGB, FGD5, FGD6, FGFR3, FGG, FHL3, FHOD3, FIG4, FKBP11, FLNB, FLRT2, FLT1, FNDC7, FOLR1, FOXA2, FOXC2, FOXF1, FOXL1, FOXO6, FOXQ1, FOXS1, FREM1, FRG1, FRMD4B, FRMD8, FSHR, FSTL3, FSTL4, FUCA1, FUOM, FURIN, FUT9, FZD4, FZD8, GABRA2, GABRB2, GAD1, GAD2, GADD45A, GAL, GALNT4, GALNT6, GAS6, GASK1B, GATA3, GATA4, GATA5, GATA6, GATD1, GBP3, GBP4, GDAP1, GDAP1L1, GDF15, GDF3, GDF6, GDPD1, GFRA3, GIMAP1, GIMAP4, GIMAP7, GIMAP8, GINS2, GJA5, GJB1, GKAP1, GLB1, GLB1L2, GLIPR1L1, GLP2R, GLRX2, GNAZ, GNB5, GNG11, GNG3, GPBAR1, GPC4, GPC6, GPM6B, GPR153, GPR20, GPR27, GPR37, GPR4, GPR50, GPR78, GPRC5C, GPRIN1, GPSM3, GRAMD2B, GRAP, GRAP2, GRIK2, GRIN1, GSG1, GSTA2, GSTM1, GSTT2, GUCY2C, GYPB, H2AC6, H2BC11, H2BC5, H4C11, HABP2, HACD1, HAND1, HAND2, HCLS1, HECW1, HECW2, HEXA, HEY2, HEYL, HHEX, HHIP, HID1, HLA-B, HLA-DPA1, HMGCL, HNF1B, HNF4A, HNMT, HOXA9, HOXB3, HOXB4, HOXB5, HOXB6, HOXB7, HOXB8, HOXC8, HPCAL4, HPSE2, HPX, HS3ST3B1, HS3ST4, HS3ST5, HSP90B1, HSPB1, HSPB7, HSPG2, HTR1E, HTR2B, HTRA3, HYAL3, ICAM2, ICAM4, ICOS, IFI16, IFIT3, IFITM1, IGF1, IGF2, IGFBP2, IGFBP4, IGFBP6, IGSF9, IKBKE, IL12RB2, IL18R1, IL2RB, IL32, IL3RA, IL6ST, IL7R, ING1, INHBB, INMT, INSM1, INTS14, IP6K3, IRAK1BP1, IRF7, IRS2, IRX1, IRX2, ISL1, ITGA1, ITGA9, ITPR1, ITPRID1, JAK3, JPH2, JUNB, KCNC1, KCNG1, KCNH7, KCNH8, KCNIP4, KCNJ10, KCNJ13, KCNN1, KCNQ4, KCP, KCTD16, KEL, KERA, KIF21A, KIF5A, KIF5C, KIRREL2, KLF2, KLHL25, KLHL6, KLK6, KRT18, KRT19, KRT8, LAMC2, LAMP1, LAMP5, LASP1NB, LCAT, LCN1, LCP2, LDLRAD2, LEF1, LEFTY1, LFNG, LGR6, LHX1, LIMS1, LMCD1, LMNTD1, LMO3, LMTK1, LMTK3, LONRF2, LOXL4, LRP1B, LRRC32, LRRC36, LRRC49, LRRC4B, LRRC75A, LRRN4, LRWD1, LTBR, LTN1, LUZP2, LY6E, LYL1, LYNX1, LYRM9, LYSMD4, MAFB, MAGEE1, MAGI2, MAMDC4, MAN1A1, MAN1C1, MAP3K1, MAP3K11, MAPK12, MAPK8IP1, MARCHF4, MAST1, MATN2, MATN4, MECOM, MEF2D, MEGF10, MEI4, MFAP3L, MFSD2A, MFSD6, MGAT5B, MGST2, MICAL2, MLXIP, MME, MMP1, MMP15, MMP23B, MMP9, MMRN2, MNX1, MOB3B, MPP2, MPP4, MRPL17, MRPL23, MRPL40, MS4A4A, MSC, MSI1, MT1H, MTCL1, MTMR1, MTMR7, MTMR8, MVP, MXRA8, MYCL, MYCT1, MYEF2, MYH9, MYL3, MYL7, MYLK3, MYO1D, MYO6, MYOCD, MYOF, MYOZ2, MYRF, NAALAD2, NABP2, NAP1L4, NAPB, NAXD, NBEA, NBPF3, NCAN, NDNF, NDRG2, NDUFA7, NEDD4, NEDD4L, NELL2, NETO1, NEUROD4, NEUROG2, NFATC2, NFKBIA, NGFR, NHERF1, NHLH1, NIPAL2, NKAIN1, NKX1-2, NKX2-3, NKX2-5, NKX2-6, NKX3-1, NKX3-2, NLGN1, NLGN3, NLRC3, NLRC5, NLRP10, NLRP12, NLRP7, NMNAT2, NOS3, NOSTRIN, NOTCH4, NOVA2, NPC1L1, NPFFR2, NPIPA7, NPIPA8, NPNT, NPPB, NRARP, NRG3, NRN1, NRN1L, NRP1, NRXN2, NSG1, NT5C2, NTF4, NTNG2, NTRK1, NUDT19, NUDT2, NUP98, OAS3, ODAM, OLFM1, OLFM2, OLIG2, ONECUT1, OPN1SW, OR2A42, OSBPL7, P2RX4, P2RY1, P3H2, PACS1, PADI2, PAPSS2, PAQR4, PARD6A, PARVB, PCBP3, PCDH12, PCDH17, PCDH7, PCDHB16, PCDHB5, PCDHGA3, PCID2, PCSK1, PCTP, PDCD4, PDE4A, PDE9A, PDGFRB, PDK1, PDPR, PDXP, PDZD4, PEAR1, PECAM1, PELI2, PGBD5, PGM5, PHLDA3, PHLPP2, PHPT1, PHRF1, PIANP, PIK3CG, PIK3R2, PILRB, PITPNC1, PITX2, PKIB, PKIG, PKNOX1, PKP2, PLAC1, PLAGL1, PLAT, PLCB2, PLCG2, PLEKHA5, PLEKHG4B, PLIN2, PLK2, PLP1, PLPPR5, PLSCR5, PLVAP, PLXNA4, PMVK, POLA2, POLD4, POMGNT2, POR, PORCN, POU3F4, POU4F1, PPARG, PPFIA3, PPFIBP1, PPIC, PPM1E, PPP1R15A, PPP1R17, PPP1R1A, PPP1R3C, PRAP1, PRCP, PRDM6, PREX2, PRKAB2, PRKAR2B, PRKCH, PROB1, PROK1, PROK2, PROS1, PRR29, PRR7, PRR9, PRRG3, PRRT4, PRTG, PSG9, PSMD13, PTAFR, PTGES, PTGIR, PTGIS, PTH2R, PTP4A3, PTPN20, PTPRB, PTPRC, PTPRS, PXDNL, PXYLP1, RAB39B, RAB3A, RAB3IL1, RAB6B, RALGAPA2, RALGPS1, RAMP1, RAMP2, RAP1GAP2, RAPGEF3, RASA3, RASD2, RASGRP3, RASIP1, RASL12, RBFA, RBM20, RBM43, RBMS1, RCSD1, RDH10, REEP2, RELN, REN, RESF1, RFLNA, RGMA, RGN, RGS1, RGS11, RGS13, RGS14, RGS4, RGS5, RHOBTB1, RIMS1, RIN1, RIPK4, RNASE1, RNASEH2A, RND2, RNF130, RNF157, RNF212, RNFT2, ROBO1, ROBO3, ROBO4, RPH3AL, RPL41, RPRM, RPRML, RPSA2, RRAGD, RRBP1, RREB1, RRM1, RRP8, RSPO4, RTL9, RTN4R, RTP1, S100A10, S100A13, S100A14, S100A16, S1PR1, S1PR3, S1PR5, SAMD10, SAMD3, SAMSN1, SAXO2, SBK1, SCAMP5, SCARF1, SCN8A, SCRT1, SCRT2, SCUBE3, SDC4, SEC11C, SELE, SELENBP1, SELENOP, SEMA3G, SEMA5B, SEMA6D, SEPTIN3, SERHL2, SERINC2, SERINC3, SERPINB5, SERPINB8, SERPINE2, SERTM2, SETD9, SFN, SFRP5, SH2B2, SH2B3, SH3BP1, SH3BP5, SH3TC1, SH3TC2, SHE, SHH, SHISA6, SHISA7, SIK1, SIPA1, SKAP2, SLAIN1, SLC16A2, SLC16A5, SLC17A6, SLC1A6, SLC1A7, SLC22A23, SLC22A3, SLC24A1, SLC25A10, SLC25A22, SLC25A23, SLC25A45, SLC27A3, SLC2A14, SLC35A3, SLC37A1, SLC39A2, SLC39A4, SLC39A5, SLC40A1, SLC46A3, SLC47A1, SLC4A10, SLC60A2, SLC6A12, SLC6A15, SLC6A4, SLC7A11, SLC7A2, SLC7A7, SLC9D1, SLCO3A1, SLCO4C1, SLFN12, SLIT3, SLITRK1, SLITRK4, SLN, SLX1A, SMAD6, SMTNL2, SNAI1, SNCG, SNED1, SOCS3, SORCS3, SOX15, SOX17, SOX18, SOX3, SOX7, SP6, SPATC1L, SPINK5, SPOCD1, SPON2, SPOPL, SPP1, SPTBN1, SRARP, SRC, SRD5A3, SRSF8, SSH1, ST18, ST3GAL6, ST6GALNAC2, ST6GALNAC5, ST8SIA5, STAB1, STAT6, STMN3, STMN4, STRA6, STUM, STX1B, STXBP1, SUCNR1, SULT4A1, SUMF2, SV2A, SVIL, SYNDIG1, SYNE3, SYP, SYT1, SYT10, SYT13, SYT2, SYTL5, TACR1, TAL1, TAX1BP3, TBC1D22B, TBC1D7, TBX20, TBX3, TBXA2R, TCEAL2, TCEAL3, TCERG1L, TCF21, TCF24, TCP10L, TDO2, TDRKH, TECRL, TFDP1, TFPI, TFPI2, TGFB1, TGFBR2, TGM2, TH, THBD, THBS2, THEM4, THSD1, THSD7B, THTPA, TIE1, TIGD2, TIMELESS, TIMP1, TINAGL1, TINCR, TLCD3B, TLE1, TLE2, TLR4, TLR6, TLX3, TMC6, TMC7, TMCC2, TMCC3, TMEM106A, TMEM108, TMEM120A, TMEM135, TMEM141, TMEM144, TMEM145, TMEM151B, TMEM178B, TMEM198, TMEM200A, TMEM204, TMEM255B, TMEM35A, TMEM35B, TMEM51, TMEM59L, TMEM74B, TMEM80, TMEM88, TMEM98, TMT1A, TNFAIP3, TNFRSF10C, TNFRSF1A, TNFRSF1B, TNFSF10, TNFSF4, TNNC1, TNNI1, TNNT2, TOLLIP, TOMM34, TOX3, TPBG, TPK1, TPST1, TRABD2B, TRAF1, TRIM17, TRIM38, TRIM39-RPP21, TRIM47, TRIM55, TRIM58, TRIM6, TRPV2, TRPV4, TSPAN4, TSPAN7, TTBK1, TTLL7, TTYH1, TUB, TUBB3, TUBB4A, TUBGCP3, TUBGCP5, TXNRD2, TYRP1, TYW1B, UACA, UBE2T, UBXN8, UCN2, UGT2B11, UNC13B, UNC5B, UNC80, UPF3A, URAD, USP43, VAMP3, VCAN, VDR, VMO1, VPS36, VTN, VWA5A, VWCE, WDR86, WNK2, WNT7B, WSCD1, WT1, WWC1, XAF1, XIRP1, XKR4, XKR7, XRRA1, ZAP70, ZBTB38, ZMAT3, ZNF124, ZNF229, ZNF266, ZNF440, ZNF454, ZNF469, ZNF503, ZNF557, ZNF558, ZNF600, ZNF658, ZNF667, ZNF680, ZNF699, ZNF714, ZNF717, ZNF738, ZNF792, ZNG1E, ZYG11A
